Paper: PMC11811436
Source: Rummagene, which extracts columns of genes from supplementary tables. Genes are given as human symbols even where the study used another organism, and not in the table's order.

Column: 253_2025_13412_MOESM1_ESM.xlsx-Sheet1-Top_20_IMFRE_and_wound_healing_Intersection_Targets_in_terms_of_Degree_values
Genes (20): KIT, PLAU, MMP3, HRAS, F2, IGF1R, RHOA, IL2, HCK, AKT1, GSK3B, CTSB, RAC2, MMP7, EGFR, MAPK14, HSP90AA1, SRC, LCK, CCNA2
